Paper: PMC12728385
Gene lists read by software from the paper's tables and supplementary files (Rummagene). Names were converted to human gene symbols, whatever the organism studied; row order is not kept.

Column: MNFR-70-e70353.nxml-TABLE_1-Gene
Genes (5): PRRT2 SLC5A1 SLC2A2 HSPG2 GAPDH
